Paper: PMC12151391
Gene lists read by software from the paper's tables and supplementary files (Rummagene). Names were converted to human gene symbols, whatever the organism studied; row order is not kept.

Column: pone.0325486.s002.xlsx-Sheet1-Supplementary_Table_2_The_gene_list_of_lysosome_reltaed_genes
Genes (163): ABCA2 ABCB9 ACP2 ACP5 ACR ADRB2 AGA ANKRD27 AP1B1 AP1G1 AP1M1 AP1M2 AP1S1 AP1S2 AP1S3 AP3B1 AP3B2 AP3D1 AP3M1 AP3M2 AP3S1 AP3S2 AP4B1 AP4E1 AP4M1 AP4S1 ARSA ARSB ARSG ASAH1 ATP6AP1 ATP6V0A1 ATP6V0A2 ATP6V0A4 ATP6V0B ATP6V0C ATP6V0D1 ATP6V0D2 ATP6V1H AZU1 BCL10 CD164 CD63 CD68 CLN3 CLN5 CLTA CLTB CLTC CLTCL1 CORO1A CTNS CTSA CTSB CTSC CTSD CTSE CTSF CTSG CTSH CTSK CTSL CTSO CTSS CTSV CTSW CTSZ CXCR2 CYLC1 DNASE2 DNASE2B ENTPD4 FUCA1 GAA GALC GALNS GBA1 GGA1 GGA2 GGA3 GLA GLB1 GM2A GNPTAB GNPTG GNS GUSB HEXA HEXB HGSNAT HLA-DOB HLA-DRA HPS1 HPS4 HYAL1 HYAL2 IDS IDUA IFI30 IGF2R KCNE1 KCNE2 KNL1 LAMP1 LAMP2 LAMP3 LAPTM4A LAPTM4B LAPTM5 LGMN LIPA LRP2 M6PR MAN2B1 MANBA MCOLN1 MFSD8 MPO MYO7A NAGA NAGLU NAGPA NAPSA NEU1 NEU4 NPC1 NPC2 PLA2G15 PPT1 PPT2 PSAP PSAPL1 RAB14 RAB7A RAB9A RAMP2 RAMP3 SCARB2 SFTPD SGSH SLC11A1 SLC11A2 SLC17A5 SMPD1 SORT1 SPACA3 SRGN STS SUMF1 TCIRG1 TIAL1 TOM1 TOM1L1 TPP1 TRIM23 TSPAN8 TYR USE1 USP4 USP5 USP6 VAMP4 VPS45
